Source: Rummagene, which extracts columns of genes from supplementary tables. Genes are given as human symbols even where the study used another organism, and not in the table's order.

Genes (9): NCBP2, PTPA, PEPC, TIPRL, GAPDH, RPL5, MDH2, PTBP3, TBP
Column: genes-13-01486.nxml--H; genes-13-01486.nxml--PEG; genes-13-01486.nxml--Cold; genes-13-01486.nxml--UV; genes-13-01486.nxml--MeJA; and 2 more
Caption: this gene is unstable and should be discarded. All analysis results are shown in **Table 3**  Expression stability values (CV ± SD) of internal reference genes calculated by BestKeeperMDHTBPPTBP3UBCECYP71NCBP2F-boxAPT1EF-1αeIFPP2APEPCRPL5TIP41GAPDH

Paper: PMC9408602
